Paper: PMC12121130
Gene lists read by software from the paper's tables and supplementary files (Rummagene). Names were converted to human gene symbols, whatever the organism studied; row order is not kept.

Column: 12957_2025_Article_3866.nxml-Table_2-Cell_types
Genes (57): CCR8 STAT5A STAT1 GZMB NRP1 STAT6 GZMK IL7R TIGIT CD8B CD4 IRF5 TNFRSF9 CXCR6 KIR2DL4 HLA-DQB1 CCR7 ITGAX GZMA MYADM KIR3DL2 ITGAE LEF1 HLA-DRA IFNG CSF1R LAYN CD79A PTGS2 DUSP1 HAVCR2 LAG3 HLA-DPA1 IL13 KIR2DS4 STIM1 TCF7 MS4A4A CXCR3 CD68 KIR3DL3 TNF CD8A CXCL13 KIR3DL1 FCGR3A VSIG4 ITGAM OCA2 STAT4 SELL PDCD1 CD1C IL2RA BHLHE40 KIR2DL3 IL17A
